Gene lists read by software from the paper's tables and supplementary files (Rummagene). Names were converted to human gene symbols, whatever the organism studied; row order is not kept.

Genes (5): IL10 IL15 IL18 IL2 IL13
Column: v1.xml-Table_1-Ligand

Paper: PMC3737416
